Source: Rummagene, which extracts columns of genes from supplementary tables. Genes are given as human symbols even where the study used another organism, and not in the table's order.

Genes (1616): ADNP ADNP2 AEBP1 AEBP2 AHCTF1 AHDC1 AHR AHRR AIRE AKAP8L AKNA ALX1 ALX3 ALX4 ANHX ANKZF1 AR ARGFX ARHGAP35 ARID2 ARID3A ARID3B ARID3C ARID5A ARID5B ARNT ARNT2 ARX ASCL1 ASCL2 ASCL3 ASCL4 ASCL5 ASH1L ATF1 ATF2 ATF3 ATF4 ATF5 ATF6 ATF6B ATF7 ATMIN ATOH1 ATOH7 ATOH8 BACH1 BACH2 BARHL1 BARHL2 BARX1 BATF BATF2 BATF3 BAZ2A BAZ2B BBX BCL11A BCL11B BCL6 BCL6B BHLHA15 BHLHA9 BHLHE22 BHLHE23 BHLHE40 BHLHE41 BMAL1 BMAL2 BNC1 BNC2 BORCS8-MEF2B BPTF BRF2 BSX CAMTA1 CAMTA2 CARF CASZ1 CBLL2 CBX2 CC2D1A CCDC169-SOHLH2 CCDC17 CDC5L CDX1 CDX2 CDX4 CEBPA CEBPB CEBPD CEBPE CEBPG CEBPZ CENPA CENPB CENPS CENPT CENPX CGGBP1 CHAMP1 CHCHD3 CIC CLOCK CPEB1 CPXCR1 CREB1 CREB3 CREB3L1 CREB3L2 CREB3L3 CREB3L4 CREB5 CREBL2 CREBZF CREM CRX CSRNP1 CSRNP2 CSRNP3 CTCF CTCFL CUX1 CUX2 CXXC1 CXXC4 CXXC5 DACH1 DACH2 DBP DBX1 DBX2 DDIT3 DEAF1 DLX1 DLX2 DLX3 DLX4 DLX5 DLX6 DMBX1 DMRT1 DMRT2 DMRT3 DMRTA1 DMRTA2 DMRTB1 DMRTC2 DMTF1 DNMT1 DNTTIP1 DOT1L DPF1 DPF3 DPRX DR1 DRAP1 DRGX DUX1 DUX3 DUX4 DUXA DZIP1 E2F1 E2F2 E2F3 E2F4 E2F5 E2F6 E2F7 E2F8 E4F1 EBF1 EBF2 EBF3 EBF4 EEA1 EGR1 EGR2 EGR3 EGR4 EHF ELF1 ELF2 ELF3 ELF4 ELF5 ELK1 ELK3 ELK4 EMX1 EMX2 EN1 EN2 EOMES EPAS1 ERF ERG ESR1 ESR2 ESRRA ESRRB ESRRG ESX1 ETS1 ETS2 ETV1 ETV2 ETV3 ETV3L ETV4 ETV5 ETV6 ETV7 EVX1 EVX2 FAM170A FBXL19 FERD3L FEV FEZF1 FEZF2 FIGLA FIZ1 FLI1 FLYWCH1 FOS FOSB FOSL1 FOSL2 FOXA1 FOXA2 FOXA3 FOXB1 FOXB2 FOXC1 FOXC2 FOXD1 FOXD2 FOXD3 FOXD4 FOXE1 FOXE3 FOXF1 FOXF2 FOXG1 FOXH1 FOXI1 FOXI2 FOXI3 FOXJ1 FOXJ2 FOXJ3 FOXK1 FOXK2 FOXL1 FOXL2 FOXM1 FOXN1 FOXN2 FOXN3 FOXN4 FOXO1 FOXO3 FOXO4 FOXO6 FOXP1 FOXP2 FOXP3 FOXP4 FOXQ1 FOXR1 FOXR2 FOXS1 GABPA GATA1 GATA2 GATA3 GATA4 GATA5 GATA6 GATAD2A GATAD2B GBX1 GBX2 GCM1 GCM2 GFI1 GFI1B GLI1 GLI2 GLI3 GLI4 GLIS1 GLIS2 GLIS3 GLMP GLYR1 GMEB1 GMEB2 GPBP1 GPBP1L1 GRHL1 GRHL2 GRHL3 GSC GSC2 GSX1 GSX2 GTF2B GTF2I GTF2IRD1 GTF2IRD2 GTF2IRD2B GTF3A GZF1 HAND1 HAND2 HBP1 HDX HELT HES1 HES2 HES3 HES4 HES5 HES6 HES7 HESX1 HEY1 HEY2 HEYL HHEX HIC1 HIC2 HIF1A HIF3A HINFP HIVEP1 HIVEP2 HIVEP3 HLF HLX HMBOX1 HMG20A HMG20B HMGA1 HMGA2 HMGN3 HMX1 HMX2 HMX3 HNF1A HNF1B HNF4A HNF4G HOXA1 HOXA10 HOXA11 HOXA13 HOXA2 HOXA3 HOXA4 HOXA5 HOXA6 HOXA7 HOXA9 HOXB1 HOXB13 HOXB2 HOXB3 HOXB4 HOXB5 HOXB6 HOXB7 HOXB8 HOXB9 HOXC10 HOXC11 HOXC12 HOXC13 HOXC4 HOXC5 HOXC6 HOXC8 HOXC9 HOXD1 HOXD10 HOXD11 HOXD12 HOXD13 HOXD3 HOXD4 HOXD8 HOXD9 HSF1 HSF2 HSF4 HSF5 HSFX1 HSFX2 HSFY1 HSFY2 IKZF1 IKZF2 IKZF3 IKZF4 IKZF5 INSM1 INSM2 IRF1 IRF2 IRF3 IRF4 IRF5 IRF6 IRF7 IRF8 IRF9 IRX1 IRX2 IRX3 IRX4 IRX5 IRX6 ISL1 ISL2 ISX JAZF1 JDP2 JRK JRKL JUN JUNB JUND KAT7 KCMF1 KCNIP3 KDM2A KDM2B KDM5B KIN KLF1 KLF10 KLF11 KLF12 KLF13 KLF14 KLF15 KLF16 KLF17 KLF2 KLF3 KLF4 KLF5 KLF6 KLF7 KLF8 KLF9 KMT2A KMT2B L3MBTL1 L3MBTL3 L3MBTL4 LBX1 LBX2 LCOR LCORL LEF1 LEUTX LHX1 LHX2 LHX3 LHX4 LHX5 LHX6 LHX8 LHX9 LIN28A LIN28B LIN54 LMX1A LMX1B LTF LYL1 MAF MAFA MAFB MAFF MAFG MAFK MAX MAZ MBD1 MBD2 MBD3 MBD4 MBD6 MBNL2 MECOM MECP2 MEF2A MEF2B MEF2C MEF2D MEIS1 MEIS2 MEIS3 MEOX1 MEOX2 MESP1 MESP2 MGA MITF MIXL1 MKX MLX MLXIP MLXIPL MNT MNX1 MSANTD1 MSANTD3 MSANTD4 MSC MSGN1 MSX1 MSX2 MTERF1 MTERF2 MTERF3 MTERF4 MTF1 MTF2 MXD1 MXD3 MXD4 MXI1 MYB MYBL1 MYBL2 MYC MYCL MYCN MYF5 MYF6 MYNN MYOD1 MYOG MYPOP MYRF MYRFL MYSM1 MYT1 MYT1L MZF1 NACC2 NAIF1 NANOG NANOGNB NANOGP8 NCOA1 NCOA2 NCOA3 NEUROD1 NEUROD2 NEUROD4 NEUROG1 NEUROG2 NEUROG3 NFAT5 NFATC1 NFATC2 NFATC3 NFATC4 NFE2 NFE2L1 NFE2L2 NFE2L3 NFIA NFIB NFIC NFIL3 NFIX NFKB1 NFKB2 NFX1 NFXL1 NFYA NFYB NFYC NHLH1 NHLH2 NKRF NKX1-1 NKX1-2 NKX2-1 NKX2-2 NKX2-3 NKX2-4 NKX2-5 NKX2-6 NKX2-8 NKX3-1 NKX3-2 NKX6-1 NKX6-2 NKX6-3 NME2 NOBOX NOTO NPAS1 NPAS2 NPAS3 NPAS4 NR0B1 NR1D1 NR1D2 NR1H2 NR1H3 NR1H4 NR1I2 NR1I3 NR2C1 NR2C2 NR2E1 NR2E3 NR2F1 NR2F2 NR2F6 NR3C1 NR3C2 NR4A1 NR4A2 NR4A3 NR5A1 NR5A2 NR6A1 NRF1 NRL OLIG1 OLIG2 OLIG3 ONECUT1 ONECUT2 ONECUT3 OSR1 OSR2 OTP OTX1 OTX2 OVOL1 OVOL2 OVOL3 PA2G4 PATZ1 PAX1 PAX2 PAX3 PAX4 PAX5 PAX6 PAX7 PAX8 PAX9 PBX1 PBX2 PBX3 PBX4 PCGF2 PCGF6 PDX1 PEG3 PGR PHF1 PHF20 PHF21A PHOX2A PHOX2B PIN1 PITX1 PITX2 PITX3 PKNOX1 PKNOX2 PLAG1 PLAGL1 PLAGL2 PLSCR1 POGK POU1F1 POU2AF1 POU2F1 POU2F2 POU2F3 POU3F1 POU3F2 POU3F3 POU3F4 POU4F1 POU4F2 POU4F3 POU5F1 POU5F1B POU5F2 POU6F1 POU6F2 PPARA PPARD PPARG PRDM1 PRDM10 PRDM12 PRDM13 PRDM14 PRDM15 PRDM16 PRDM2 PRDM4 PRDM5 PRDM6 PRDM8 PRDM9 PREB PRMT3 PROP1 PROX1 PROX2 PRR12 PRRX1 PRRX2 PTF1A PURA PURB PURG RAG1 RARA RARB RARG RAX RAX2 RBAK RBCK1 RBPJ RBPJL RBSN REL RELA RELB REPIN1 REST REXO4 RFX1 RFX2 RFX3 RFX4 RFX5 RFX6 RFX7 RFX8 RHOXF1 RHOXF2 RHOXF2B RLF RORA RORB RORC RREB1 RUNX1 RUNX2 RUNX3 RXRA RXRB RXRG SAFB SAFB2 SALL1 SALL2 SALL3 SALL4 SATB1 SATB2 SCAND3 SCMH1 SCML4 SCRT1 SCRT2 SCX SEBOX SETBP1 SETDB1 SETDB2 SGSM2 SHOX SHOX2 SIM1 SIM2 SIX1 SIX2 SIX3 SIX4 SIX5 SIX6 SKI SKIL SKOR1 SKOR2 SLC2A4RG SMAD1 SMAD3 SMAD4 SMAD5 SMAD9 SMYD3 SNAI1 SNAI2 SNAI3 SNAPC2 SNAPC4 SNAPC5 SOHLH1 SOHLH2 SON SOX1 SOX10 SOX11 SOX12 SOX13 SOX14 SOX15 SOX17 SOX18 SOX2 SOX21 SOX3 SOX30 SOX4 SOX5 SOX6 SOX7 SOX8 SOX9 SP1 SP100 SP110 SP140 SP140L SP2 SP3 SP4 SP5 SP6 SP7 SP8 SP9 SPDEF SPEN SPI1 SPIB SPIC SPZ1 SRCAP SREBF1 SREBF2 SRF SRY ST18 STAT1 STAT2 STAT3 STAT4 STAT5A STAT5B STAT6 TAL1 TAL2 TBP TBPL1 TBPL2 TBR1 TBX1 TBX10 TBX15 TBX18 TBX19 TBX2 TBX20 TBX21 TBX22 TBX3 TBX4 TBX5 TBX6 TBXT TCF12 TCF15 TCF20 TCF21 TCF23 TCF24 TCF3 TCF4 TCF7 TCF7L1 TCF7L2 TCFL5 TEAD1 TEAD2 TEAD3 TEAD4 TEF TERB1 TERF1 TERF2 TET1 TET2 TET3 TFAP2A TFAP2B TFAP2C TFAP2D TFAP2E TFAP4 TFCP2 TFCP2L1 TFDP1 TFDP2 TFDP3 TFE3 TFEB TFEC TGIF1 TGIF2 TGIF2LX TGIF2LY THAP1 THAP10 THAP11 THAP12 THAP2 THAP3 THAP4 THAP5 THAP6 THAP7 THAP8 THAP9 THRA THRB THYN1 TIGD1 TIGD2 TIGD3 TIGD4 TIGD5 TIGD6 TIGD7 TLX1 TLX2 TLX3 TMF1 TOPORS TP53 TP63 TP73 TPRX1 TRAFD1 TRERF1 TRPS1 TSC22D1 TSHZ1 TSHZ2 TSHZ3 TTF1 TWIST1 TWIST2 UBP1 UNCX USF1 USF2 USF3 VAX1 VAX2 VDR VENTX VEZF1 VSX1 VSX2 WIZ WT1 XBP1 XPA YBX1 YBX2 YBX3 YY1 YY2 ZBED1 ZBED11 ZBED2 ZBED3 ZBED4 ZBED5 ZBED6 ZBTB1 ZBTB10 ZBTB11 ZBTB12 ZBTB14 ZBTB16 ZBTB17 ZBTB18 ZBTB20 ZBTB21 ZBTB22 ZBTB24 ZBTB25 ZBTB26 ZBTB3 ZBTB32 ZBTB33 ZBTB34 ZBTB35 ZBTB37 ZBTB38 ZBTB39 ZBTB4 ZBTB40 ZBTB41 ZBTB42 ZBTB43 ZBTB44 ZBTB46 ZBTB47 ZBTB48 ZBTB49 ZBTB5 ZBTB6 ZBTB7A ZBTB7B ZBTB7C ZBTB8A ZBTB8B ZBTB9 ZC3H8 ZEB1 ZEB2 ZFAT ZFHX2 ZFHX3 ZFHX4 ZFP1 ZFP14 ZFP2 ZFP28 ZFP3 ZFP30 ZFP37 ZFP41 ZFP42 ZFP57 ZFP62 ZFP64 ZFP69 ZFP69B ZFP82 ZFP90 ZFP91 ZFP92 ZFPM1 ZFPM2 ZFTA ZFX ZFY ZGLP1 ZGPAT ZHX1 ZHX2 ZHX3 ZIC1 ZIC2 ZIC3 ZIC4 ZIC5 ZIK1 ZIM2 ZIM3 ZKSCAN1 ZKSCAN2 ZKSCAN3 ZKSCAN4 ZKSCAN5 ZKSCAN7 ZKSCAN8 ZMAT1 ZMAT4 ZNF10 ZNF100 ZNF101 ZNF107 ZNF112 ZNF114 ZNF117 ZNF12 ZNF121 ZNF124 ZNF132 ZNF133 ZNF134 ZNF135 ZNF136 ZNF138 ZNF14 ZNF140 ZNF141 ZNF142 ZNF143 ZNF146 ZNF148 ZNF154 ZNF155 ZNF157 ZNF16 ZNF160 ZNF165 ZNF169 ZNF17 ZNF174 ZNF175 ZNF177 ZNF18 ZNF180 ZNF181 ZNF182 ZNF184 ZNF189 ZNF19 ZNF195 ZNF197 ZNF2 ZNF20 ZNF200 ZNF202 ZNF205 ZNF207 ZNF208 ZNF211 ZNF212 ZNF213 ZNF214 ZNF215 ZNF217 ZNF219 ZNF22 ZNF221 ZNF222 ZNF223 ZNF224 ZNF225 ZNF226 ZNF227 ZNF229 ZNF23 ZNF230 ZNF232 ZNF233 ZNF234 ZNF235 ZNF236 ZNF239 ZNF24 ZNF248 ZNF25 ZNF250 ZNF251 ZNF253 ZNF254 ZNF256 ZNF257 ZNF26 ZNF260 ZNF263 ZNF264 ZNF266 ZNF267 ZNF268 ZNF273 ZNF274 ZNF275 ZNF276 ZNF277 ZNF28 ZNF280A ZNF280B ZNF280C ZNF280D ZNF281 ZNF282 ZNF283 ZNF284 ZNF285 ZNF286A ZNF287 ZNF292 ZNF296 ZNF3 ZNF30 ZNF300 ZNF302 ZNF304 ZNF311 ZNF316 ZNF317 ZNF318 ZNF319 ZNF32 ZNF320 ZNF322 ZNF324 ZNF324B ZNF326 ZNF329 ZNF331 ZNF333 ZNF334 ZNF335 ZNF337 ZNF33A ZNF33B ZNF34 ZNF341 ZNF343 ZNF345 ZNF346 ZNF347 ZNF35 ZNF350 ZNF354A ZNF354B ZNF354C ZNF358 ZNF362 ZNF365 ZNF366 ZNF367 ZNF37A ZNF382 ZNF383 ZNF384 ZNF385A ZNF385B ZNF385C ZNF385D ZNF391 ZNF394 ZNF395 ZNF396 ZNF397 ZNF398 ZNF404 ZNF407 ZNF408 ZNF41 ZNF410 ZNF414 ZNF415 ZNF416 ZNF417 ZNF418 ZNF419 ZNF420 ZNF423 ZNF425 ZNF426 ZNF428 ZNF429 ZNF43 ZNF430 ZNF431 ZNF432 ZNF433 ZNF436 ZNF438 ZNF439 ZNF44 ZNF440 ZNF441 ZNF442 ZNF443 ZNF444 ZNF445 ZNF446 ZNF449 ZNF45 ZNF451 ZNF454 ZNF460 ZNF461 ZNF462 ZNF467 ZNF468 ZNF469 ZNF470 ZNF471 ZNF473 ZNF474 ZNF479 ZNF48 ZNF480 ZNF483 ZNF484 ZNF485 ZNF486 ZNF487 ZNF488 ZNF490 ZNF491 ZNF492 ZNF493 ZNF496 ZNF497 ZNF500 ZNF501 ZNF502 ZNF503 ZNF506 ZNF507 ZNF510 ZNF511 ZNF512 ZNF512B ZNF513 ZNF514 ZNF516 ZNF517 ZNF518A ZNF518B ZNF519 ZNF521 ZNF524 ZNF525 ZNF526 ZNF527 ZNF528 ZNF529 ZNF530 ZNF532 ZNF534 ZNF536 ZNF540 ZNF541 ZNF543 ZNF544 ZNF546 ZNF547 ZNF548 ZNF549 ZNF550 ZNF551 ZNF552 ZNF554 ZNF555 ZNF556 ZNF557 ZNF558 ZNF559 ZNF560 ZNF561 ZNF562 ZNF563 ZNF564 ZNF565 ZNF566 ZNF567 ZNF568 ZNF569 ZNF57 ZNF570 ZNF571 ZNF572 ZNF573 ZNF574 ZNF575 ZNF576 ZNF577 ZNF578 ZNF579 ZNF580 ZNF581 ZNF582 ZNF583 ZNF584 ZNF585A ZNF585B ZNF586 ZNF587 ZNF587B ZNF589 ZNF592 ZNF594 ZNF595 ZNF596 ZNF597 ZNF598 ZNF599 ZNF600 ZNF605 ZNF606 ZNF607 ZNF608 ZNF609 ZNF610 ZNF611 ZNF613 ZNF614 ZNF615 ZNF616 ZNF618 ZNF619 ZNF620 ZNF621 ZNF623 ZNF624 ZNF625 ZNF626 ZNF627 ZNF628 ZNF629 ZNF630 ZNF639 ZNF641 ZNF644 ZNF646 ZNF648 ZNF649 ZNF652 ZNF653 ZNF654 ZNF655 ZNF658 ZNF66 ZNF660 ZNF662 ZNF664 ZNF665 ZNF667 ZNF668 ZNF669 ZNF670 ZNF671 ZNF672 ZNF674 ZNF675 ZNF676 ZNF677 ZNF678 ZNF679 ZNF680 ZNF681 ZNF682 ZNF683 ZNF684 ZNF687 ZNF688 ZNF689 ZNF69 ZNF691 ZNF692 ZNF695 ZNF696 ZNF697 ZNF699 ZNF7 ZNF70 ZNF700 ZNF701 ZNF703 ZNF704 ZNF705A ZNF705B ZNF705D ZNF705G ZNF706 ZNF707 ZNF708 ZNF709 ZNF71 ZNF710 ZNF711 ZNF713 ZNF714 ZNF716 ZNF717 ZNF718 ZNF721 ZNF724 ZNF726 ZNF727 ZNF728 ZNF729 ZNF730 ZNF732 ZNF735 ZNF736 ZNF737 ZNF74 ZNF740 ZNF746 ZNF747 ZNF749 ZNF750 ZNF75A ZNF75D ZNF76 ZNF761 ZNF763 ZNF764 ZNF765 ZNF766 ZNF768 ZNF77 ZNF770 ZNF771 ZNF772 ZNF773 ZNF774 ZNF775 ZNF777 ZNF778 ZNF780A ZNF780B ZNF782 ZNF783 ZNF784 ZNF785 ZNF786 ZNF787 ZNF789 ZNF79 ZNF790 ZNF791 ZNF792 ZNF793 ZNF799 ZNF8 ZNF80 ZNF800 ZNF804A ZNF804B ZNF805 ZNF808 ZNF81 ZNF813 ZNF814 ZNF816 ZNF821 ZNF823 ZNF827 ZNF829 ZNF83 ZNF830 ZNF831 ZNF835 ZNF836 ZNF837 ZNF84 ZNF841 ZNF843 ZNF844 ZNF845 ZNF846 ZNF85 ZNF850 ZNF852 ZNF853 ZNF860 ZNF865 ZNF875 ZNF878 ZNF879 ZNF880 ZNF883 ZNF888 ZNF891 ZNF90 ZNF91 ZNF92 ZNF93 ZNF98 ZNF99 ZSCAN1 ZSCAN10 ZSCAN12 ZSCAN16 ZSCAN18 ZSCAN2 ZSCAN20 ZSCAN21 ZSCAN22 ZSCAN23 ZSCAN25 ZSCAN26 ZSCAN29 ZSCAN30 ZSCAN31 ZSCAN32 ZSCAN4 ZSCAN5A ZSCAN5B ZSCAN5C ZSCAN9 ZUP1 ZXDA ZXDB ZXDC ZZZ3
Column: NIHMS1667155-supplement-10.xlsx-D-TF_unique_and_shared-TF_-_name
Caption: atlas of sexual and asexual development (Tables S1, S2, S3, S4, S5, S6, and **S7**)

Genes (392): AEBP1 AEBP2 AHCTF1 AHR ANKZF1 ARID2 ARNT ARX ASCL5 ASH1L ATF4 ATMIN ATOH8 BARHL1 BAZ2B BCL11B BCL6 BHLHE40 BNC2 BPTF CASZ1 CC2D1A CDC5L CDX1 CEBPB CEBPZ CIC CPEB1 CREB1 CREB3L3 CREB3L4 CREB5 CSRNP2 CSRNP3 CTCF CUX1 CXXC1 DACH1 DEAF1 DLX1 DMRTA2 DMTF1 DNMT1 DNTTIP1 DOT1L DR1 E2F3 E2F4 E2F5 EBF3 EEA1 EGR3 EHF ELK1 EMX2 ERG ESRRG ETS1 ETS2 ETV5 FEZF1 FLI1 FOS FOXA2 FOXD3 FOXE3 FOXF1 FOXG1 FOXI1 FOXI2 FOXJ1 FOXJ3 FOXK1 FOXK2 FOXL2 FOXM1 FOXN4 FOXO3 FOXP4 GABPA GATAD2B GFI1 GFI1B GLI2 GLIS3 GLYR1 GMEB1 GRHL2 GSC GTF2B GTF2IRD2 GTF2IRD2B GTF3A HAND1 HES1 HES4 HHEX HIC2 HIF1A HINFP HLF HMBOX1 HMX1 HNF1A HOXA1 HOXB2 HOXC12 HOXD10 HOXD3 HSF1 INSM1 IRF1 IRF4 IRF5 IRF8 IRF9 IRX6 ISX JUN KAT7 KCMF1 KCNIP3 KDM2A KDM2B KIN KLF14 KLF15 KLF3 KLF5 KLF7 L3MBTL1 L3MBTL3 LIN28B LIN54 LMX1A MAFA MAFK MBD2 MBD3 MBD4 MEIS2 MLX MLXIP MSANTD3 MTF1 MTF2 MYB MYCN MYOD1 MYSM1 MYT1 MYT1L NEUROG3 NFAT5 NFE2L2 NFIX NFKB1 NFX1 NFYC NKX2-1 NKX2-2 NKX3-2 NKX6-2 NME2 NPAS4 NR1D2 NR1H3 NR1H4 NR2C1 NR2C2 NR2E1 NR2F1 NR2F2 NR4A1 NR6A1 ONECUT1 OSR1 OTX1 OTX2 PA2G4 PAX5 PAX9 PBX1 PBX2 PCGF2 PHF20 PITX3 PLSCR1 POGK POU2F3 POU3F3 PPARD PPARG PRDM10 PRDM13 PRDM16 PRDM9 PREB PRMT3 PROX1 PTF1A RARG RBCK1 RBPJ REL RFX3 RFX4 RFX6 RORC RREB1 RUNX1 RUNX3 SAFB SALL1 SETDB1 SGSM2 SHOX SIM2 SIX1 SIX4 SMAD1 SMAD4 SMAD5 SMYD3 SNAI1 SNAI2 SON SOX11 SOX14 SOX2 SOX21 SOX5 SOX6 SOX7 SOX8 SOX9 SP9 SPDEF SPEN SRCAP SREBF1 STAT5A STAT5B TBP TBPL1 TBX1 TBX18 TBX2 TBX3 TBX6 TBXT TCF24 TEAD1 TET2 TFAP2B TFCP2 TFDP1 TFE3 THAP9 THRB TIGD6 TLX1 TLX2 TMF1 TOPORS TP63 TP73 TRPS1 TSHZ1 USF2 VAX1 WT1 XBP1 YBX1 YY1 ZBED1 ZBED11 ZBED4 ZBED5 ZBTB10 ZBTB24 ZBTB44 ZBTB7A ZC3H8 ZEB1 ZEB2 ZFHX3 ZFHX4 ZFP2 ZFP37 ZFP62 ZIC2 ZIC4 ZIM3 ZKSCAN1 ZMAT4 ZNF121 ZNF136 ZNF14 ZNF146 ZNF154 ZNF155 ZNF160 ZNF177 ZNF182 ZNF2 ZNF207 ZNF208 ZNF214 ZNF226 ZNF227 ZNF233 ZNF234 ZNF235 ZNF236 ZNF254 ZNF26 ZNF277 ZNF282 ZNF287 ZNF300 ZNF311 ZNF318 ZNF32 ZNF341 ZNF345 ZNF347 ZNF367 ZNF37A ZNF383 ZNF407 ZNF41 ZNF420 ZNF425 ZNF43 ZNF431 ZNF45 ZNF474 ZNF484 ZNF492 ZNF497 ZNF532 ZNF536 ZNF540 ZNF544 ZNF564 ZNF568 ZNF569 ZNF573 ZNF583 ZNF585A ZNF585B ZNF595 ZNF596 ZNF598 ZNF609 ZNF618 ZNF623 ZNF658 ZNF665 ZNF667 ZNF668 ZNF675 ZNF679 ZNF704 ZNF706 ZNF708 ZNF709 ZNF71 ZNF710 ZNF726 ZNF729 ZNF76 ZNF778 ZNF782 ZNF808 ZNF81 ZNF814 ZNF83 ZNF830 ZNF836 ZNF845 ZNF85 ZNF91 ZNF93 ZNF98 ZNF99 ZSCAN2 ZSCAN22 ZSCAN5B ZUP1 ZZZ3
Column: NIHMS1667155-supplement-10.xlsx-D-TF_unique_and_shared-Botryllus_embryogenesis
Caption: atlas of sexual and asexual development (Tables S1, S2, S3, S4, S5, S6, and **S7**)

Genes (343): AEBP1 AEBP2 AHCTF1 AHR ANKZF1 ARID2 ARNT ASCL5 ASH1L ATF4 ATMIN ATOH8 BARHL1 BAZ2B BCL11B BCL6 BHLHE40 BNC2 BPTF CASZ1 CC2D1A CDC5L CDX1 CEBPB CEBPZ CIC CPEB1 CREB1 CREB3L3 CREB3L4 CREB5 CSRNP2 CTCF CUX1 CXXC1 DACH1 DBX1 DEAF1 DLX1 DMRTA2 DMTF1 DNMT1 DNTTIP1 DR1 E2F3 E2F4 E2F5 EBF3 EEA1 EGR3 EHF ELK1 EMX2 ERG ESRRG ETS1 ETS2 ETV5 FEZF1 FEZF2 FLI1 FOS FOXA2 FOXD3 FOXE3 FOXF1 FOXG1 FOXI1 FOXI2 FOXJ1 FOXJ3 FOXK1 FOXK2 FOXL2 FOXM1 FOXN4 FOXO3 FOXP4 GABPA GATAD2B GFI1B GLI2 GLIS3 GLYR1 GMEB1 GRHL2 GSC GTF2B GTF2IRD2 GTF2IRD2B GTF3A HAND1 HES1 HHEX HIC2 HIF1A HINFP HMX1 HNF1A HOXA1 HOXB2 HOXC12 HOXD10 HOXD3 HSF1 INSM1 IRF1 IRF4 IRF5 IRF8 IRF9 IRX6 ISX JUN KAT7 KCMF1 KCNIP3 KDM2A KDM2B KIN KLF14 KLF15 KLF3 KLF5 KLF7 L3MBTL1 L3MBTL3 LIN28B LMX1A MAFA MAFK MBD3 MBD4 MEIS2 MLX MLXIP MSANTD3 MTF1 MTF2 MYB MYCN MYSM1 MYT1 MYT1L NEUROG3 NFAT5 NFE2L2 NFIX NFKB1 NFX1 NFXL1 NFYC NKX2-1 NKX2-2 NKX6-2 NME2 NPAS4 NR1D2 NR1H3 NR1H4 NR2C1 NR2E1 NR2F1 NR2F2 NR4A1 NR6A1 NRF1 OSR1 OTX1 OTX2 PA2G4 PAX5 PAX9 PBX1 PBX2 PCGF2 PHF20 PLSCR1 POU3F3 POU4F2 PPARD PPARG PRDM13 PRDM16 PRDM4 PRDM9 PRMT3 PROX1 PURA RBCK1 RBPJ REL RFX3 RFX4 RFX6 RORC RREB1 RUNX1 RUNX3 RXRA SAFB SALL1 SETDB1 SGSM2 SIM2 SIX1 SIX4 SMAD1 SMAD4 SMYD3 SON SOX11 SOX14 SOX2 SOX21 SOX7 SOX8 SOX9 SP9 SPDEF SPEN SRCAP SREBF1 STAT5B TBP TBX1 TBX2 TBX6 TCF24 TEAD1 TET2 TFDP1 TFE3 THAP9 THRB TMF1 TOPORS TP53 TP63 TP73 TRPS1 TSHZ1 VDR WT1 XBP1 YY1 ZBED1 ZBED4 ZBED5 ZBTB44 ZBTB7A ZBTB8A ZC3H8 ZEB1 ZEB2 ZFHX3 ZFHX4 ZFP2 ZIC2 ZIC4 ZIM3 ZKSCAN1 ZMAT4 ZNF121 ZNF14 ZNF146 ZNF160 ZNF177 ZNF182 ZNF2 ZNF207 ZNF208 ZNF214 ZNF226 ZNF227 ZNF233 ZNF234 ZNF235 ZNF236 ZNF254 ZNF277 ZNF282 ZNF287 ZNF300 ZNF311 ZNF318 ZNF32 ZNF341 ZNF345 ZNF367 ZNF383 ZNF407 ZNF41 ZNF420 ZNF425 ZNF430 ZNF431 ZNF45 ZNF474 ZNF484 ZNF492 ZNF497 ZNF532 ZNF536 ZNF540 ZNF564 ZNF568 ZNF569 ZNF573 ZNF585A ZNF585B ZNF595 ZNF596 ZNF598 ZNF609 ZNF618 ZNF665 ZNF667 ZNF668 ZNF704 ZNF706 ZNF709 ZNF710 ZNF726 ZNF729 ZNF76 ZNF782 ZNF808 ZNF81 ZNF814 ZNF83 ZNF830 ZNF836 ZNF845 ZNF85 ZNF850 ZNF91 ZNF93 ZNF98 ZNF99 ZSCAN22 ZSCAN5B ZUP1
Column: NIHMS1667155-supplement-10.xlsx-D-TF_unique_and_shared-Botryllus_blastogenesis
Caption: atlas of sexual and asexual development (Tables S1, S2, S3, S4, S5, S6, and **S7**)

Genes (520): AEBP1 AEBP2 AHCTF1 AHR AKNA ALX1 ALX4 ANKZF1 ARID2 ARID3B ARID5B ARNT2 ARX ASCL1 ASH1L ATF2 ATF3 ATF4 ATF6 ATMIN ATOH1 ATOH8 BARHL1 BAZ2B BCL11A BHLHA15 BHLHE23 BHLHE40 BMAL1 BPTF BRF2 CAMTA1 CASZ1 CC2D1A CCDC17 CDC5L CDX4 CEBPE CEBPG CEBPZ CENPT CHCHD3 CIC CLOCK CPEB1 CREB1 CREB3L1 CREB3L4 CREBL2 CREBZF CSRNP2 CTCF CTCFL CXXC1 DACH1 DBP DBX1 DEAF1 DLX1 DMBX1 DMRT3 DMRTA2 DMTF1 DNMT1 DNTTIP1 DOT1L DR1 DRAP1 DRGX DZIP1 E2F3 E2F5 E2F8 E4F1 EBF3 EEA1 EGR1 ELF2 ELF3 ELK1 EMX1 EMX2 EN2 ERF ERG ESR1 ESR2 ESRRG ETS1 ETV1 ETV6 EVX1 EVX2 FBXL19 FERD3L FEZF1 FEZF2 FOSL1 FOXA1 FOXA2 FOXB1 FOXC2 FOXD3 FOXD4 FOXE1 FOXF1 FOXG1 FOXH1 FOXI1 FOXJ1 FOXJ3 FOXK1 FOXL1 FOXL2 FOXM1 FOXN3 FOXN4 FOXO4 FOXP1 FOXQ1 GABPA GATA2 GATA4 GATAD2A GBX1 GBX2 GCM2 GFI1 GLI2 GLIS2 GLIS3 GLYR1 GMEB2 GRHL1 GSC GTF2B GTF3A GZF1 HBP1 HDX HES1 HEY2 HHEX HIF1A HINFP HIVEP2 HLF HMBOX1 HMG20A HMX3 HNF1A HNF1B HNF4G HOXA1 HOXA5 HOXA7 HOXB2 HOXB6 HOXC4 IKZF2 INSM1 IRF1 IRF2 IRF8 IRX6 ISL1 JAZF1 JUN KCMF1 KCNIP3 KDM2A KDM2B KIN KLF11 KLF12 KLF13 KLF15 KLF2 KLF5 KLF7 LBX1 LCORL LHX1 LHX2 LHX3 LIN54 LMX1B MAFG MAX MBD2 MBD4 MECOM MEF2A MEIS1 MESP1 MGA MIXL1 MKX MLX MLXIP MNT MNX1 MSX1 MTF1 MTF2 MXD1 MYBL1 MYC MYF5 MYF6 MYNN MYOD1 MYSM1 MYT1 NCOA2 NEUROD1 NEUROG2 NEUROG3 NFAT5 NFE2L2 NFIA NFKB1 NFX1 NFXL1 NFYA NFYB NFYC NHLH1 NKX1-1 NKX2-1 NKX2-6 NKX3-2 NKX6-2 NPAS3 NPAS4 NR0B1 NR1D1 NR1D2 NR1H3 NR1H4 NR2C2 NR2E1 NR2F2 NR4A2 NR5A2 NR6A1 NRF1 NRL OLIG3 OSR2 OTP OTX2 OVOL1 PA2G4 PAX2 PAX6 PAX7 PAX9 PBX3 PCGF6 PDX1 PHF21A PIN1 PITX2 PKNOX2 PLAG1 PLSCR1 POU2F3 POU3F3 POU3F4 POU4F1 POU6F2 PPARG PRDM1 PRDM10 PRDM12 PRDM13 PRDM14 PRDM15 PRDM2 PRDM4 PRDM8 PRDM9 PREB PRMT3 PROX1 PRR12 PURA RAG1 RARB RAX RBCK1 RBPJ REL REST RFX3 RFX4 RFX6 RFX7 RORB RREB1 RUNX1 RXRA RXRG SAFB2 SATB1 SCMH1 SCRT1 SETDB1 SGSM2 SHOX SIM1 SIX1 SIX3 SIX4 SKI SKOR2 SMAD1 SMAD3 SMAD4 SMYD3 SNAI2 SNAPC4 SNAPC5 SON SOX1 SOX14 SOX2 SOX4 SOX6 SOX7 SOX9 SP4 SP5 SP9 SPDEF SPEN SPI1 SREBF1 SRF STAT5A STAT5B TAL1 TBP TBPL1 TBR1 TBX1 TBX15 TBX2 TBX3 TBXT TCF12 TCF15 TCF21 TCF7L2 TEAD1 TERF2 TET2 TFAP2D TFAP4 TFDP2 TGIF2 THAP4 THRB THYN1 TIGD2 TIGD3 TIGD4 TIGD6 TIGD7 TLX3 TMF1 TOPORS TP63 TRAFD1 TRERF1 TSHZ3 UBP1 UNCX USF2 VSX2 WT1 XBP1 XPA YBX1 YY1 ZBTB11 ZBTB17 ZBTB24 ZBTB37 ZBTB38 ZBTB46 ZBTB48 ZBTB49 ZBTB5 ZBTB6 ZBTB7A ZBTB8A ZBTB9 ZEB1 ZEB2 ZFAT ZFP2 ZFP37 ZFP62 ZFP64 ZFPM2 ZFX ZFY ZGLP1 ZGPAT ZHX2 ZIC1 ZIM2 ZNF107 ZNF133 ZNF134 ZNF142 ZNF143 ZNF148 ZNF157 ZNF16 ZNF160 ZNF177 ZNF180 ZNF184 ZNF189 ZNF2 ZNF207 ZNF208 ZNF214 ZNF226 ZNF227 ZNF23 ZNF235 ZNF236 ZNF248 ZNF260 ZNF266 ZNF267 ZNF273 ZNF277 ZNF280C ZNF292 ZNF300 ZNF318 ZNF335 ZNF337 ZNF33B ZNF341 ZNF347 ZNF362 ZNF366 ZNF367 ZNF395 ZNF407 ZNF41 ZNF410 ZNF414 ZNF423 ZNF425 ZNF432 ZNF436 ZNF443 ZNF45 ZNF451 ZNF467 ZNF474 ZNF480 ZNF484 ZNF503 ZNF510 ZNF511 ZNF512B ZNF513 ZNF532 ZNF536 ZNF544 ZNF549 ZNF551 ZNF554 ZNF568 ZNF569 ZNF583 ZNF585A ZNF598 ZNF606 ZNF608 ZNF609 ZNF624 ZNF629 ZNF653 ZNF658 ZNF665 ZNF667 ZNF677 ZNF678 ZNF680 ZNF70 ZNF706 ZNF76 ZNF768 ZNF782 ZNF79 ZNF800 ZNF804A ZNF808 ZNF816 ZNF83 ZNF830 ZNF836 ZNF845 ZNF91 ZNF98 ZSCAN2 ZSCAN22 ZSCAN29 ZUP1 ZXDC ZZZ3
Column: NIHMS1667155-supplement-10.xlsx-D-TF_unique_and_shared-Amphioxous_embryogenesi
Caption: atlas of sexual and asexual development (Tables S1, S2, S3, S4, S5, S6, and **S7**)

Genes (520): AEBP1 AEBP2 AHCTF1 AHDC1 AKAP8L AKNA ALX1 ANKZF1 ARID2 ARID3A ARID3B ARID3C ARID5B ARNT ARNT2 ASH1L ATF1 ATF3 ATF6 ATMIN ATOH7 ATOH8 BARHL2 BARX1 BAZ2A BBX BCL6B BHLHA15 BHLHA9 BHLHE22 BHLHE40 BHLHE41 BMAL2 BNC1 BNC2 BPTF BRF2 CARF CASZ1 CBX2 CC2D1A CDC5L CDX4 CEBPA CEBPB CEBPD CEBPG CEBPZ CENPS CENPX CREB3L1 CREB3L2 CREBL2 CREBZF CRX CSRNP2 CTCF CXXC4 DDIT3 DEAF1 DMRTA2 DMTF1 DNMT1 DOT1L DPF1 DPF3 DR1 DRAP1 DRGX DZIP1 E2F1 E2F3 E2F4 E2F5 E2F7 E2F8 E4F1 EBF2 EEA1 EGR1 ELF1 ELF3 ELK1 ELK3 EMX1 EMX2 ERF ESRRA ESRRB ETS1 ETS2 ETV1 ETV2 ETV4 EVX2 FEZF1 FEZF2 FIGLA FOSL2 FOXA1 FOXA2 FOXA3 FOXD1 FOXD2 FOXD3 FOXE3 FOXF1 FOXH1 FOXI1 FOXJ3 FOXK1 FOXK2 FOXL1 FOXM1 FOXN3 FOXN4 FOXO4 FOXP2 FOXP4 GABPA GATA3 GATA4 GATA5 GATA6 GATAD2B GBX1 GBX2 GCM2 GFI1B GLI1 GLI3 GLMP GLYR1 GMEB1 GMEB2 GPBP1L1 GRHL1 GRHL3 GSC GSX1 GSX2 GTF2B GTF2IRD1 HAND2 HBP1 HDX HELT HES6 HESX1 HEY1 HEY2 HHEX HIC1 HIC2 HINFP HIVEP1 HMG20A HMG20B HMGA2 HMGN3 HMX1 HMX2 HNF1A HNF4A HSF1 HSF2 IKZF2 IKZF4 IKZF5 INSM2 IRF5 IRF6 IRF9 ISL1 JUN JUND KCMF1 KIN KLF1 KLF13 KLF15 KLF17 KLF3 KLF8 LBX2 LCOR LCORL LEF1 LHX3 LHX4 LHX5 LHX6 LHX9 LIN28A LIN28B LIN54 MAFA MAFB MAFF MAX MBD2 MBD4 MBD6 MBNL2 MECOM MEF2D MEIS3 MEOX1 MIXL1 MLX MLXIP MNX1 MSANTD1 MSGN1 MTERF2 MTERF3 MTERF4 MTF2 MXD1 MXD3 MXD4 MXI1 MYB MYBL1 MYCN MYF5 MYNN MYOD1 MYOG MYRF MYSM1 NAIF1 NANOG NCOA1 NCOA2 NCOA3 NEUROD1 NEUROD4 NEUROG1 NFATC1 NFATC4 NFE2L3 NFIA NFIL3 NFKB1 NFKB2 NFX1 NFXL1 NFYA NFYC NHLH2 NKRF NKX2-2 NKX3-1 NOTO NPAS1 NPAS3 NR1H3 NR1I2 NR2C1 NR2C2 NR2E1 NR2E3 NR2F2 NR3C1 NR4A1 NR4A3 NR5A2 NRF1 OLIG2 OLIG3 ONECUT1 ONECUT2 OSR1 OSR2 OTX1 PATZ1 PAX5 PAX8 PAX9 PBX2 PBX4 PCGF6 PHOX2A PIN1 PITX1 PITX2 PITX3 PKNOX2 PLAG1 PLAGL2 POU2F3 POU3F1 POU4F1 POU4F2 POU6F1 POU6F2 PPARG PRDM10 PRDM13 PRDM14 PRDM15 PRDM4 PRDM5 PRDM8 PRDM9 PREB PRMT3 PTF1A RBCK1 REL RELA RELB REST REXO4 RFX2 RFX3 RFX4 RFX5 RLF RORB RUNX3 SAFB SALL2 SALL4 SCMH1 SCML4 SCRT2 SEBOX SETBP1 SETDB2 SHOX SHOX2 SIX5 SKOR2 SMAD1 SMAD5 SMYD3 SNAI2 SNAPC2 SNAPC4 SNAPC5 SOX10 SOX12 SOX13 SOX14 SOX17 SOX18 SOX2 SOX3 SOX5 SOX6 SOX7 SP1 SP2 SP4 SP7 SP9 SPEN SRCAP SREBF1 SREBF2 STAT2 STAT3 STAT5A STAT5B STAT6 TAL1 TAL2 TBP TBPL1 TBPL2 TBX1 TBX15 TBX18 TBX20 TBX4 TBX6 TCF12 TCF15 TCF20 TCF7 TCF7L2 TERF1 TET1 TET2 TET3 TFAP2A TFAP2B TFAP2C TFAP2D TFAP2E TFAP4 TFCP2 TFDP2 TFEB TFEC TGIF1 THAP1 THAP11 THAP3 THAP4 THAP7 THRB THYN1 TLX2 TMF1 TP53 TP63 TRAFD1 TRPS1 TSC22D1 TSHZ1 TSHZ2 TTF1 TWIST2 UBP1 UNCX USF1 USF2 USF3 VAX1 VSX1 VSX2 WIZ XBP1 XPA YBX1 ZBED4 ZBTB1 ZBTB10 ZBTB11 ZBTB14 ZBTB17 ZBTB18 ZBTB20 ZBTB24 ZBTB26 ZBTB3 ZBTB33 ZBTB34 ZBTB35 ZBTB37 ZBTB39 ZBTB4 ZBTB40 ZBTB41 ZBTB46 ZBTB48 ZBTB49 ZBTB7A ZBTB7B ZBTB8A ZBTB8B ZFAT ZFHX3 ZFHX4 ZFP64 ZFPM1 ZFX ZGPAT ZHX3 ZIC1 ZIC3 ZIC4 ZIC5 ZNF142 ZNF148 ZNF217 ZNF219 ZNF236 ZNF276 ZNF277 ZNF280D ZNF296 ZNF318 ZNF326 ZNF335 ZNF341 ZNF346 ZNF367 ZNF385A ZNF385C ZNF407 ZNF408 ZNF410 ZNF423 ZNF438 ZNF451 ZNF462 ZNF503 ZNF507 ZNF511 ZNF516 ZNF526 ZNF532 ZNF536 ZNF574 ZNF592 ZNF598 ZNF618 ZNF646 ZNF648 ZNF652 ZNF653 ZNF654 ZNF668 ZNF703 ZNF704 ZNF706 ZNF711 ZNF750 ZNF76 ZNF770 ZNF804A ZNF821 ZNF827 ZNF865 ZUP1 ZZZ3
Column: NIHMS1667155-supplement-10.xlsx-D-TF_unique_and_shared-Zebrafish_embryogenesis
Caption: atlas of sexual and asexual development (Tables S1, S2, S3, S4, S5, S6, and **S7**)

Genes (284): AEBP2 AHCTF1 AHR ANKZF1 ARID2 ARNT ARX ASCL5 ASH1L BARHL1 BAZ2B BCL11B BHLHE40 BNC2 BPTF CASZ1 CC2D1A CEBPB CPEB1 CREB3L3 CREB3L4 CSRNP3 CTCF CUX1 DACH1 DLX1 DMRTA2 DMTF1 DNMT1 DOT1L E2F5 EEA1 EGR3 EHF EMX2 ERG ETS1 ETS2 FEZF2 FLII FOS FOXD3 FOXF1 FOXI1 FOXI2 FOXJ1 FOXL2 FOXO3 FOXP4 GABPA GATAD2B GFI1 GFI1B GLI2 GLYR1 GMEB1 GRHL2 GSC GTF2B GTF2IRD2 GTF2IRD2B HAND1 HES4 HHEX HIF1A HLF HMBOX1 HOXB2 HOXD3 HSF1 INSM1 IRF1 IRF4 IRF5 IRF9 IRX6 ISX KAT7 KCMF1 KCNIP3 KDM2A KDM2B KLF14 KLF3 KLF7 L3MBTL1 L3MBTL3 LIN28B LIN54 LMX1A MAFK MBD4 MYSM1 MYT1 MYT1L NEUROG3 NFAT5 NFE2L2 NFIX NFKB1 NFX1 NFXL1 NKX2-1 NKX6-2 NME2 NR1H4 NR2C1 NR2C2 NR2E1 NR2F1 NR4A1 NR6A1 OSR1 OTX1 OTX2 PA2G4 PAX5 PAX9 PBX2 PCGF2 PHF20 PLSCR1 POU2F3 POU3F3 POU4F2 PPARD PPARG PRDM10 PREB PRMT3 PTF1A PURA RARG RBPJ REL RFX3 RFX4 RREB1 RUNX1 SETDB1 SHOX SIM2 SMAD1 SMAD4 SMAD5 SMYD3 SNAI2 SOX8 SOX9 SP9 SPDEF SPEN SRCAP SREBF1 STAT5A STAT5B TBX1 TBX2 TBX3 TBX6 TBXT TCF24 TEAD1 TET2 TFCP2 TFDP1 TFE3 THAP9 THRB TIGD6 TMF1 TOPORS TP53 TP63 WT1 XBP1 YBX1 YY1 ZBED1 ZBED11 ZBED4 ZBED5 ZBTB10 ZBTB24 ZBTB8A ZC3H8 ZEB2 ZFHX3 ZFHX4 ZFP2 ZFP62 ZIC4 ZIM3 ZKSCAN1 ZMAT4 ZNF121 ZNF136 ZNF14 ZNF146 ZNF154 ZNF155 ZNF160 ZNF177 ZNF182 ZNF2 ZNF207 ZNF208 ZNF214 ZNF226 ZNF227 ZNF233 ZNF234 ZNF235 ZNF236 ZNF254 ZNF26 ZNF277 ZNF282 ZNF300 ZNF311 ZNF318 ZNF32 ZNF341 ZNF345 ZNF347 ZNF37A ZNF383 ZNF407 ZNF41 ZNF420 ZNF425 ZNF43 ZNF430 ZNF431 ZNF45 ZNF484 ZNF492 ZNF497 ZNF532 ZNF536 ZNF540 ZNF544 ZNF564 ZNF568 ZNF569 ZNF573 ZNF583 ZNF585A ZNF585B ZNF595 ZNF596 ZNF598 ZNF609 ZNF623 ZNF658 ZNF665 ZNF667 ZNF675 ZNF679 ZNF704 ZNF708 ZNF709 ZNF71 ZNF710 ZNF726 ZNF729 ZNF76 ZNF778 ZNF782 ZNF808 ZNF81 ZNF814 ZNF83 ZNF836 ZNF845 ZNF85 ZNF850 ZNF91 ZNF93 ZNF98 ZNF99 ZSCAN2 ZSCAN22 ZSCAN5B
Column: NIHMS1667155-supplement-6.xlsx-B-_TF_embryogenesis-cTF_name; NIHMS1667155-supplement-6.xlsx-D-TF_blastogenesis-name
Caption: compositi chordati Botrylli, a morphogenetic atlas of sexual and asexual development (Tables S1, S2, **S3**)

Paper: PMC7949349 (part 2 of 3)
